Source: Rummagene, which extracts columns of genes from supplementary tables. Genes are given as human symbols even where the study used another organism, and not in the table's order.

Genes (7): SLC1A5, SLC7A8, SLC7A5, SLC3A2, GLUD1, SLC38A2, GLS
Column: KCBT_25_2291855.nxml--Unnamed_0
Caption: separately. The association of SLC7A11 protein expression with other associated proteins was also examined (**Table 6**)  Association of SLC7A11 protein expression and other associated proteins in the Nottingham BC cohortProteinc-MYCNegativePositiveKi67GLSGLUD1SLC1A5SLC7A5SLC3A2SLC38A2SLC7A8p53

Paper: PMC10761065
